Paper: PMC13523772
Source: Rummagene, which extracts columns of genes from supplementary tables. Genes are given as human symbols even where the study used another organism, and not in the table's order.

Column: v1.xml--Gene
Genes (15): PLA2R1 C1orf167 KIF1B FAT4 SRRM5 MLIP ZNF30 NLRP13 AKAP17A PTPRT EGF FHAD1 ERBIN COL22A1 KIF7
